Gene lists read by software from the paper's tables and supplementary files (Rummagene). Names were converted to human gene symbols, whatever the organism studied; row order is not kept.

Genes (380): TUBA1C, ATP5F1A, MCM7, DHX9, RCC2, HSPH1, SLC16A1, SRSF9, SRP14, SSRP1, LARS1, PNKP, CAD, NUMA1, H4C1, RPL26, UBA1, KPNA1, TRIM21, RFC1, ATP5F1B, RPL13, HSPA8, DHX30, RPS3A, RAE1, HSPA9, DLGAP5, C11orf98, XPO4, ALDH3A2, HSPA4, SF3A1, ATAD3A, RGPD5, NUP37, ERH, KIFC1, POLR2A, RBBP4, TMPO, LMNB1, TMEM209, EIF4A3, ATAD3B, SEH1L, TUBB4B, HNRNPUL2, RUVBL2, FUS, POLDIP3, NUP153, RPS27, RBMX, NUP50, RBM14, EIF4A1, PRKDC, FBL, EIF4G2, GRSF1, TCERG1, PKD1, BOD1L1, COPA, RPS18, ACSL3, DDX47, SRSF6, HNRNPL, UBE2I, PRDX1, SNRPA1, L1TD1, HK2, ACACB, TMEM33, DDX18, SNRPB, NUP205, CTBP2, RCC1, NUDT21, RPL18, NUP62, RPL38, RPN1, SMARCC1, NOP2, ALYREF, MSH2, SUPT16H, SMARCE1, RPL23, RNPS1, PHB2, CAPRIN1, KRT6B, PMS1, WDHD1, RPL37A, DPPA4, TP53BP1, DDX17, MAP1B, RPS25, MCM3, USP10, FAM133A, GTF2I, UBP1, DDX1, SALL2, RPL10A, NUP85, ATP5MG, IPO5, PPP2R1A, G3BP2, CDCA2, PPIB, RRP9, CDK1, CKM, SNU13, NOP56, HNRNPC, RPS10, UPF1, CKAP4, RBM39, NOP58, SUMO1, TPR, KLHL7, HMGN2, ATXN2L, HMGA2, NUP98, NHP2, KPNB1, DYNC1H1, RPL10, KPNA6, BPIFB1, KPNA2, TOP2A, RFC4, RPS4X, NXF1, HSPA5, PIMREG, NUP43, HNRNPA2B1, ACTL6A, PTBP1, RPL27A, PBRM1, DHCR24, TUBB2A, ARID2, SLC25A13, SEC13, NDC1, RTRAF, TAF15, NCBP1, HNRNPR, RPL36, RAN, XPO1, NUFIP2, SNRPD2, SRSF3, SMARCA4, RPL29, PPP2R2A, SON, SYNCRIP, TUBB2B, NUP188, RPL24, HELLS, DDX19A, BPTF, HSPA1B, PRPF6, EIF2S2, RPL19, MLH1, SRSF5, SMARCC2, MUC5AC, PUF60, KRT4, VRTN, NEMP1, RPL6, RPS9, NUP35, FXR1, RNGTT, H2BC17, HSD17B12, PARP1, CENPF, PRPF8, KIF2C, PCBP1, PABPC1, TRIM28, H2AC21, UBAP2L, RPS2, H2AC4, NUP133, RPL13A, HMGA1, PRRC2A, TRIM27, RPS3, CHLSN, NUP93, RPL22, NUP210, MDN1, ALB, RTCB, ELAVL1, RPLP0, FAU, COIL, CBX5, NUDT16L1, ILF3, HNRNPU, SLC25A6, PHGDH, H3-3B, NOLC1, HNRNPM, GCN1, IMMT, PYCR1, AAAS, SHMT2, NUP155, BPIFA1, HK1, PSPC1, SNRPD1, PHB1, EWSR1, CHD4, G3BP1, MKI67, NUP160, RGPD1, DDX5, LMNB2, RPS14, SALL4, RPL32, DNAJA1, LIG3, RAMAC, XRCC6, SF3B3, DNAJA3, EMD, RPL3, CCT4, TUBB, TMEM214, SNRNP200, ILF2, LIN28A, RANGRF, RPL35, XRCC1, PRPF40A, H1-0, IGF2BP1, SERBP1, SRSF11, HNRNPA3, RPS5, HMGB3, SLC25A3, TUBB3, SF3B1, RANBP2, H2BC15, DNMT3B, DDX6, DNAJB6, NUP54, KPNA4, KDM1A, NUP214, NUP107, KRT16, H1-5, DDX46, THRAP3, LRRC59, RIF1, PKM, KIF2A, BCLAF1, PLK1, DMBT1, MATR3, PSME3, TUFM, PDCD11, CHCHD3, DHX15, HNRNPF, SLC25A5, XRCC5, USP7, PCBP2, SNRPD3, RPLP2, RPS28, H2AZ1, RFC2, SOX13, RACK1, TOP2B, PPP1CC, SMARCA5, TRIM71, RANGAP1, SF3B2, YWHAQ, NONO, RUVBL1, HNRNPK, POM121, MCM5, BANF1, HMGB2, RNASE4, IQGAP1, SMPD4, RPSA, TCP1, RPL15, BUB3, RPL4, RBM4, RPS8, ATP5PO, NUP58, OGT, DDX3X, PRRC2C, CCT3, IGF2BP3, ABCE1, COL14A1, RPS11, SRSF7, RPL11, CCT8, SFPQ, LCN2, DDX21, RGPD8, RPL17-C18orf32, SAFB, TACC2, NUP88, SRSF1, POLR1G, EIF6, HNRNPH1, RPL27
Column: 41467_2025_63700_MOESM3_ESM.xlsx-Supplementary_Data_1-Supplementary_Data_1_Enrichment_ratio_and_subcellular_localization_of_NPC_interactors

Genes (1394): FOCAD, MLLT1, NHSL2, MSH6, TTC7A, INTS4, DCAKD, TRIO, BEX4, CYTH1, LSM14B, TFG, NOB1, PIGF, FN1, OSBP, MTOR, PRKCI, AKAP1, FGF12, BORA, TRPC1, HEATR1, FANCL, RIF1, XPO7, ZFR, PLEKHG4B, SMIM15, AASDHPPT, FMC1, ERCC3, SHQ1, PUM2, TESMIN, HIP1, CALM2, HEATR5A, RHEB, AP3D1, RYBP, TCERG1, MCCC2, NUP98, SPAST, VAPA, BRWD3, MEGF6, BORCS5, GPRC5B, ZNF462, DGCR2, SPINDOC, HTT, ZKSCAN2, VCAN, PCNT, WARS1, SLC19A1, ARFGEF3, AMBRA1, NOTCH1, SDCBP, TSPAN14, WDR70, DAP, CARS2, HPS5, RRAS2, NSD1, ATG16L1, LUC7L2, MRPS9, SETDB1, TBC1D1, SERPINB9, SIN3A, RREB1, SF3A1, PGM2L1, USP34, RICTOR, CLSTN1, MAGOH, RAB4A, WDR5, SNRPC, AP1G1, LCOR, ANKRD40, WDR44, LTBP3, TUG1, MGA, FGFR1, BLTP2, STK17B, PATZ1, EIF4A2, SYCP2L, DENND5A, SNRPN, HCFC1, PARVB, E2F7, LAP3, ZNF621, NDC1, MTX2, CDK12, ATG2A, SF3B4, KDM4B, WTAP, ADD1, KIF11, ZNF43, EPG5, HIF3A, MNT, ADAM9, COPG2, ADNP, FRS2, ACO2, TRAPPC3, RAD51, LIN28B, ABL1, SLC25A22, HAUS6, TSLIG3B, CDCA7L, PHLPP1, MARCHF6, ANXA7, COP1, PISD, HDAC3, BMPR1A, MBTPS1, ANKHD1-EIF4EBP3, NOTCH2, HUWE1, FBXO22, CHLSN, ANKS1A, TSC22D2, ANKRD52, YBX3, FEM1A, TMEM214, GNB2, ZNF215, ARL15, STK39, TBC1D10B, ZNF195, TNKS2, DTX4, EXT1, CLEC2D, MAD2L1, WWOX, LRRC20, CDC6, HTR7, SON, CABIN1, STRIP1, EIF1, TMEM97, NELFA, BCL9L, DCUN1D1, CAPN15, LTN1, PID1, PCBP3, ELOVL5, RNF4, SMAD2, CPNE4, EIF3M, MPHOSPH9, CAMTA1, HAS3, COX20, ABCA2, TMTC4, NADSYN1, PTPN13, POU5F1B, UGCG, PRRT2, LGMN, DDX18, HDAC4, CLASP1, SMARCAD1, UBXN7, PHIP, LIMS1, OAT, SMARCA5, ATCAY, KCTD6, MARCHF7, TCF20, CHD6, MIDEAS, IMMP2L, CISD2, UBE3D, ARIH1, HSP90AA1, STC2, JARID2, MCM7, COMMD6, APOBEC3C, GPR161, PLEKHA5, IRF1, SLC12A4, RNF130, RGMB, GPC4, ZNF277, EHD4, NELFB, SMCR8, PTPN14, ROBO2, ERBIN, ZMPSTE24, NSD3, CRTC2, EIF5AL1, GMFB, GALNT17, UBA3, N4BP1, RPL21, DPM1, RBFOX2, MZF1, DHX9, PKN2, MORF4L1, FAM78A, G2E3, ZNHIT3, MED1, SLC4A11, PAXBP1, IGSF9B, PAQR4, PI4K2B, CCNB1IP1, MSI2, BUB1B, SIPA1L3, ZFAND3, NKTR, INTS3, ARID1B, CREBBP, PKD2, TMEM167A, CAB39, SEC24D, PIGO, CCDC12, PDZD2, SH3BP5L, GABRB3, IPO7, UNC13A, THADA, POLD3, FXYD5, ROR1, AGTPBP1, PBX1, LMTK2, ASCC2, AVL9, PFKFB3, NBN, ANGPTL2, SLC39A1, INPP5E, UBR1, FOXO1, KNTC1, SHROOM3, KHDC4, SLC26A5, RANBP6, NIPBL, ZNF706, RBFA, MTPAP, PHF21A, MEX3D, NRDC, SERBP1, CTNNAL1, CDK16, PSPC1, PHKB, IRF2BP2, SACS, DCHS1, AARS1, MBD1, VARS2, MMP16, NOL7, MRPS5, FBH1, C1D, CMTR2, MBTD1, TET3, RSF1, NELFCD, LRP5, PTAR1, LAMB1, DMXL1, SEMA4C, KDM3A, FAM168A, AGBL5, RPAP1, USP24, VAC14, ADGRL2, SF3B1, CUL2, CREB3L2, PPIF, DIP2B, STON2, SLC6A6, LRRC8D, ADNP2, IDS, PSMD14, YY1, SARS2, TAOK2, HNRNPA0, SEPTIN10, LAMA5, ZNF813, FAM3C, SHISAL1, VIRMA, NUP153, TOP2A, NRIP1, SERPINE1, SPPL3, LTA4H, SYNGAP1, BTF3L4, CELSR2, LMBR1, CDH1, ZFP90, TRIP12, PREP, PTPRG, NUP37, ME3, MRPL19, KLHDC4, CLUH, AP3M1, SEC16A, VANGL2, PRRC2C, HS3ST4, PPL, NPLOC4, NUDT3, ZNF532, ZNF432, ZNF423, SETD3, MAP1B, PPP1R12C, ARHGEF19, AGAP1, LARGE1, ASNS, TENM3, AFF4, PLK2, PKNOX1, UBAP2, MRPL44, FGD4, LRRTM4, URB1, DIP2C, PEG10, KMT2B, ZNF618, ANKRD12, YIPF5, NARS1, EFNB2, SARAF, ZDHHC2, MECP2, PPA2, IDH2, MMP14, RPL31, EDA, CGRRF1, PTPN1, AGK, GNPDA1, COXFA4, PALD1, UVRAG, PHF10, H2BC21, PIK3C2A, SH3BP2, VPS35L, HS6ST1, TCF7L2, EPHA2, DNAJB6, TPRKB, SLC20A1, CARMIL1, FSCN1, AAR2, TLCD3A, TRMT1L, AP3S2, MTCL2, FBXO11, RAP1GAP2, DTNA, ARHGEF7, UEVLD, BLTP1, NUCLEOLIN, KCTD2, MRPS23, PPA1, GAL3ST3, PTPN11, ANKRD28, FAM53C, SYMPK, ZNF791, MYH9, PANK3, CLK2, ZNF746, EIF2D, CXCL12, NAV2, SAMD4B, NSFL1C, CWF19L1, LPP, CLPX, RTF1, CHN2, NCAPD2, SIX5, VPS13C, EXOSC8, GRID2, DHRS12, BAZ2A, SMG1, EXOSC10, MMD, IQGAP2, DYNC1LI2, KCTD5, ANK1, SPAG5, ID1, COX7B, USP28, LRIG1, HNRNPA1L3, EP300, RAB3GAP1, COX10, GALNT1, YTHDF1, PICALM, IRS2, GBA2, BLCAP, ZNF275, ZC3H7B, HLTF, PAPSS2, FAM171A2, SMARCB1, VWA5A, POLR2B, RBMX, ZNF682, XYLT1, PLD2, TENT4A, PRR14L, LAMA1, ZNF639, LRPPRC, RABGAP1, TNRC6B, POLR2D, MYH10, PLPPR3, PSMA3, HSPA9, PLCXD2, NEK2, FBXW2, ZNF770, SENP2, ANKEF1, MGAT5, SFXN1, RPRD1A, PTPRJ, SRP68, CCDC91, CHAMP1, CAND1, UBP1, SMARCC1, TSR1, ADCY1, SGK1, CYTH3, GLUD1, PRELID3A, ZNF592, THSD4, ZMYM4, DDX24, SETD2, KMT2D, PTPRA, TTN, TM9SF4, BRSK1, EP400, CTC1, DCTD, PPP4R2, NOMO2, HIRA, C2CD5, KIF1B, GYS1, GNA12, PRKDC, MARS2, MBD5, WDR4, SACK1G, PSMA1, PKD1, PPM1A, EIF5, ABI1, TPP2, GSTCD, RABGAP1L, LMNB1, PUS7, RPS12, JAK2, CHEK2, ZNF90, ZZZ3, AHCTF1, MLST8, WDR36, TCF7L1, LRP8, CACNG7, PHF3, KPNA4, ELP1, NOP58, ZMYM1, CWC22, ANKRD13C, PCDH18, TIPIN, WDTC1, PTPRF, GJC1, SNX1, VPS13B, C1QTNF6, SNX9, CPSF3, MICOS10, FAT1, TRAPPC11, RAD21, WDR48, PHRF1, DNM1L, NKAIN4, CDKN1C, PRKAR1A, BCLAF1, C4orf46, KDM1A, APP, EIF1B, PCYOX1, LUC7L3, ATP2A3, PRKX, OXSR1, PYGL, RBM14-RBM4, MOK, EIF2A, CACHD1, HMGXB3, RANBP9, HIPK1, C22orf39, HP1BP3, PSMF1, ALMS1, PHAF1, TRIM37, RHOB, GABPA, ARHGAP23, MICU2, TMSB4X, MDH1, GID4, KIF2A, PEPD, PLCD3, SGO2, RANBP17, LRRN1, NFE2L3, RBPMS, HELZ, FYN, RCBTB1, ARHGAP17, ZFP42, STEAP1B, USP9X, HAPSTR1, ACAD11, VMA21, ANKFY1, MOB3B, MIOS, TMEM107, EHMT1, KLHL36, RPL23A, IRS1, TMEM184B, DDIT4, WNK2, TNFRSF10A, MT1G, RASA1, BFSP2, SLC6A4, WSB1, CDK8, KDM3B, ZGRF1, RUSF1, PTBP2, KIF5C, ATP8B2, ROCK2, CHFR, TNRC6C, NCOR2, RCHY1, ANKRD10, SFT2D1, ZNF574, H4C2, CHD1L, WAC, MACF1, RSBN1L, HAT1, HYAL2, YTHDC2, SLC25A26, NCKAP1, SHANK2, MAPK8, DAPK1, VPS26A, ANAPC1, FAM171A1, IPO9, NOL11, ORC4, GLI2, JDP2, RFWD3, NDUFAF4, RPSA, PTBP3, STAT3, ZNF507, YEATS2, PHLDB1, PDS5A, TMEM120B, TAF1D, WDR3, DERA, BRIX1, PHF5A, PIEZO2, FASTKD4, PRP4K, DLD, ABCD3, ASCC3, MINPP1, DDX19A, ZDHHC8, SLC12A7, RANBP2, PMPCA, BUB1, PKP2, FNBP1, SLC38A1, KAT5, UGDH, LEPROTL1, KPNA1, GPR176, SLC2A12, PRKACA, RAB11FIP3, LRRC8B, TRIP10, WASF3, FLYWCH2, KIAA1671, NUP205, GGNBP2, HMGA2, UBR5, PCDH15, DOT1L, CLTC, LARP4, POLI, SMARCA1, PSMA6, UBE2E1, MCMBP, PCM1, KBTBD2, INO80, HNRNPUL2, MTF2, SUPT20H, SKI, LYPLA1, NCSTN, TSN, PDZD8, UTP20, PSME4, LRP1, FGFBP3, NDUFS1, ARFGEF1, RAF1, KLHDC2, RPL37, SECISBP2L, VPS13D, CASP3, NUP42, DSG2, KANK1, KDM5C, ARFGAP1, PPP1CB, RAD23B, RAB14, HNRNPH3, PDK3, CENPP, MDFI, CIC, TRPC4AP, CAMKMT, OPN3, SOX11, PALM2AKAP2, TMOD3, SNTG2, OGT, ATP11C, RABGGTB, ZFHX2, PLEKHB1, GTF2IRD1, FRAS1, TSPAN9, KIZ, FEM1B, TRRAP, ACACA, U2SURP, HPRT1, DIDO1, EIF2AK4, GNG4, AQR, UHRF2, GDAP2, THOC2, UQCC5, CHD7, NAV1, FAT3, DOCK7, RC3H2, ASH2L, PGAP2, GRB2, CDHR2, HSF1, EEF1A1, MRPL47, NBR1, PSMA4, PTEN, CNIH4, SLC7A5, IER5, FSTL3, SELENOF, SUMO2, TMEM65, ZNF331, TSNARE1, SOWAHC, TSEN15, YY1AP1, PPP5C, WDHD1, PCMTD1, SLC35F5, ATF6B, CNOT6L, IGLON5, LDB2, LOXL3, ITPKB, RPRD2, PPHLN1, CCM2, SRRD, ERI3, ASAP1, PPP1R8, USP21, PCCA, CRK, PRMT3, POLR3A, H2BC26, TNKS, DYNC1H1, MYO1C, SH3PXD2B, ZNF785, STAT5B, ZIC5, CDC42, LAMC1, PLPP3, GRM4, DICER1, DTNB, RIOK2, NCAPH, EPS8L2, JADE3, DIAPH1, PARP14, ZNF254, ENTPD4, UPF1, EPS15, WNK3, TTC27, ANKRD17, POGK, PURB, SEC23B, PLXDC1, ATF7IP, OSBPL8, OSBPL1A, BBC3, ASB13, COPG1, PIAS3, KDM5B, MYCN, SPRY2, MKI67, ERCC1, DCAF13, ATG4C, TOP2B, OBSL1, CCDC120, PTPRZ1, SPTBN1, REXO1, SEC24A, CNN3, ARHGAP5, SUN1, IQSEC1, ATRX, ARHGEF11, ZNF512B, DTYMK, TMEM200C, PRAG1, NOP10, UBQLN1, ZNF106, CDC5L, MED14, GPC6, PAXIP1, MED13L, H4C5, ZDHHC20, PAWR, BRCA2, GTF2A2, NCOR1, TMEM165, WWC2, TMEM132B, MTSS1, SF3B6, WDFY3, GNPNAT1, ZNF292, SETX, C4A, ARPC2, PRDM10, CDCA2, CNOT1, DST, APOBEC3D, NUFIP2, SLC37A3, RERE, ZNF730, CEP170B, RPL4, RAB3B, WDR43, SMC4, ZNRF1, ANO8, FLVCR1, NF1, MFHAS1, GTSE1, NEDD4L, PASK, CAAP1, CACUL1, USP9Y, XPO1, ZBTB44, CUX1, KTI12, TTF2, CPSF2, CSRNP1, CD9, INPP5F, THOC6, PPP2R5E, MAGT1, ZER1, ZNF91, MKRN2, DSCC1, B3GALT5, ZKSCAN8, TOR4A, PIK3C2B, GNB1, GLG1, RNF139, FAM135A, PDCD4, TSC22D1, SEC24B, ST6GALNAC3, H2BC6, MAGED2, PRPF8, MRPL13, ATP9B, ITGA3, ZNF506, PROM1, ZC3H3, H4C8, GAR1, NPIPB4, SIKE1, ARMCX2, SEC13, UNC5D, MTMR6, MAP4, FRYL, XRN2, SF3B3, IMPG1, KPNA3, CYFIP2, TMEM184C, MIPEP, CITED2, ZNF598, PLEKHH1, ZMYM2, ABHD10, TINAGL1, TAF7, ZBED4, CCNG1, AP2M1, INTS5, LBR, NCOA2, PHLDA3, SREK1IP1, HECTD4, TFRC, CHD2, ANAPC2, PTRH2, MAGI1, TP53I11, BAIAP2L1, EXT2, SORCS2, RALGPS1, TRAPPC8, AP1S2, SHPRH, DOCK1, SLC35B4, CACNA2D4, PIGQ, MED7, SEC61G, RTL10, DPP9, PSMC2, XIAP, ARFGEF2, LRIG2, FAM124A, N4BP2, RPL7L1, MED12, PABPN1, METTL9, PREPL, BCL7A, ITSN1, RTN4R, SEMA5A, RBMXL1, PSMA2, GRIK3, CDC50A, WBP1L, EMC7, MARK1, THOC7, PCNX1, RAB15, NHSL3, SOCS1, PCNX2, SCPEP1, PTDSS1, CHMP5, RAB13, SOCS4, ACTR10, NOTCH3, MAP2K5, LRBA, RNF213, DDX3Y, HYCC1, LPAR2, L2HGDH, MYCBP2, SDC1, OGDH, MACIR, UBR4, CSNK1A1, SLC27A3, AKAP11, MEST, AFDN, SIDT2, EIF2AK2, RAB31, ORC6, MPP2, ZNF217, MPND, DMTF1, SNRNP40, TNPO2, MAGED1, CMIP, PTPN12, ECPAS, FAM76B, TRAM2, KIF23, POM121, IGF1R, MED6, DVL1, OOEP, H2BC15, TSTD2, AJAP1, DBNDD1, PDE5A, C6orf132, PRKD2, EIF5A, QSOX1, SRC, CALCOCO1, HNRNPLL, GABARAPL2, BCAR1, AGO4, URI1, KCNMB4, SCFD2, GREB1, CRMP1, SEC61A2, IL21R, CDHR5, NCAPD3, ASPNAT, CCDC71, PIKFYVE, ZNF536, CRYBG1, NUP214, RPP30, CEP170, COL18A1, NPTN, CTDSPL2, FBXL5, RALGDS, GLS, KTN1, H2BC5, REV3L, SFRP1, GAA, POLR3G, GAPVD1, FMNL2, NBAS, B4GALT5, ADA2, RGL2, SLC27A4, GALNT2, GLI3, SLC39A10, PCNX4, ICE1, KIAA0825, S1PR3, SDK1, TBCA, HECTD1, PTPRS, ZSWIM6, SKIL, CORO1C, MAST2, APBB1, AP1S1, MEX3C, GSK3B, TXLNG, CUTC, KIF20B, PIP4K2B, ZIK1, L1CAM, TTC9C, HERC2, EWSR1, SMARCA4, VPS35, RIC1, NUP133, ZMYM3, TNPO1, WNK1, TBC1D13, ACADM, MINK1, SIPA1, ADCY2, ENO2, NUP35, FAM168B, COPA, TAF12, ETV5, CAPZB, CYB5B, MAP4K3, KIF20A, PFDN4, MAP7, BIRC6, ITPR3, ZC3H12B, IBTK, MAPK1, RELT, RO60, ELF2, LMO4, CPXM1, WWC3, ANKRD13A, ELAVL1, CLNS1A, TRIM24, AP2A1, DPH6, MED24, TMEM243, SPTLC2, GALNT12, MEF2D, PAMR1, BICD1, TEX264, ADSS2, IRF2BPL, DIMT1, H2AC8, KPNA2, KPNA5, FLNB, MTHFD1L, ASPH, CCT7, AGL, PPP4R1, CHKA, ZFTRAF1, EIF2AK1, PAM16, TUBGCP4, ARL5A, TAF4B, GRHL2, CDCP1, SELENOI, KLHL12, EIF1AX, SMC2, WASL, IDO1, GAPDH, MSMO1, MINDY2, LLGL1, ARHGAP35, ENY2, DMAC2, CCDC6, RPL17-C18orf32, RNGTT, PLRG1, KDM4A, FAM117A, GFPT1, SLC4A7, GRM5, INTU, DCUN1D4, PEX1, TMEM63B, TMBIM6, KSR2, TEX10, RAB18, CDC42BPA, CYREN, EPC2, ZFAND6, SS18, DCTN2, ESPL1, EXTL3, SRSF11, RPS3, MYDGF, COPS3, IPO11, C18orf54, GLDC, ZBTB3, USP39, EEIG2, RBIS, NELL2, TLN1, NFE2L2, PDCD10, TRAF7, CEMIP2, PAQR7, SPRY4, NBEAL2, SUV39H2, TMEM254, B3GAT1, RRM1, LBH, PHF21B, FAM20C, SACK1H, H2BC11, PRMT2IP
Column: 41467_2025_63700_MOESM3_ESM.xlsx-Supplementary_Data_2-Supplementary_Data_2_FXR1-binding_genes_in_eCLIP-seq_dataset

Genes (1407): PPP1CB, PLPPR3, KIF23, EIF2AK2, LAP3, SHPRH, SYMPK, SAMD4B, EXTL3, UEVLD, USP21, PSMD14, MEX3D, PATZ1, PHAF1, BLTP1, TSN, XIAP, ASNS, EHMT1, TINAGL1, PTRH2, IBTK, ZMYM2, CALCOCO1, ZNF785, RALGPS1, ASCC2, PTPRA, GNPNAT1, H4C8, THOC6, NCOA2, MEF2D, LCOR, PIAS3, MCM7, SNTG2, MOK, DMAC2, TMEM120B, CDC5L, NPIPB4, PROM1, NEDD4L, PHRF1, KAT5, GID4, FLYWCH2, LRP1, PTPRF, PSMC2, AGO4, PHKB, ZIC5, COX7B, APP, FRS2, TMEM107, PPIF, ANXA7, OSBPL8, GPR176, PAXBP1, WDR48, NUP98, UGCG, NCAPD2, PTPN12, PSMA1, HP1BP3, L1CAM, GRIK3, INTU, OAT, URB1, TTC27, REV3L, IDS, HMGXB3, MT1G, GGNBP2, KIF5C, DENND5A, MKRN2, PTPRZ1, KCTD5, MED13L, PDS5A, ZDHHC20, TNFRSF10A, VAC14, PRAG1, ZNF277, GLUD1, RANBP2, AFF4, ANAPC1, MCMBP, RNGTT, ANKRD13C, RAB15, BCLAF1, AP3D1, MRPS5, DOCK7, NUDT3, XRN2, SOX11, VPS26A, JDP2, TSPAN9, HLTF, SETX, BUB1, GPR161, TESMIN, RPL31, AQR, CLK2, ZBTB44, TNKS2, SLC20A1, IER5, TFRC, AGTPBP1, GNB1, CNN3, ERI3, SORCS2, AKAP1, PTBP2, TMEM254, EPC2, MFHAS1, TET3, ATP2A3, EPHA2, AGBL5, ELF2, KIF20B, MINK1, CDK8, ORC6, DYNC1H1, SFRP1, SDK1, MYDGF, APOBEC3D, ITPKB, ACACA, MEX3C, DDX19A, ANKRD52, ZIK1, PCMTD1, RPS3, GALNT1, STRIP1, ZNF621, RABGAP1, COX20, ITSN1, AMBRA1, RPRD1A, CDHR5, BRIX1, RPL7L1, SPAG5, ZNF43, SELENOF, ZNF639, FAM135A, BBC3, MRPL19, RBMX, UNC5D, KCNMB4, TXLNG, CAMKMT, LAMA1, BCAR1, RPS12, OSBP, PLD2, PIGO, FRAS1, YTHDC2, CRTC2, PAQR4, FNBP1, TAF1D, MAGOH, AARS1, PARP14, PAM16, AGL, MT-CO1, DDX3Y, TSC22D1, ASCC3, CRMP1, IRF2BP2, POLI, FSTL3, RTN4R, MACIR, ADCY1, GTF2A2, RBMXL1, NUP35, GNPDA1, AFDN, DCUN1D1, PCDH15, ADSS2, MT-CYB, TRAPPC3, RASA1, TAF4B, AKAP11, EXT1, MINDY2, USP28, SNRPN, LDB2, CDC6, ZNF512B, TMBIM6, HTT, ID1, HIRA, ZFP42, CACNG7, MED1, NELL2, SEC61G, AGAP1, MAGI1, RAP1GAP2, PCBP3, LRIG1, LAMA5, RFWD3, DBNDD1, TIPIN, SLC27A3, MARS2, AHCTF1, PPM1A, SPTBN1, RHOB, NELFA, UBE2E1, FBXL5, WDR36, ICE1, SACK1G, TMSB4X, CPXM1, ATG2A, EXOSC8, SHROOM3, WWOX, CCDC71, AASDHPPT, RREB1, MT-CO2, CTDSPL2, CDC42BPA, PICALM, PARVB, PPHLN1, HPRT1, CHEK2, TAOK2, SYNGAP1, NCKAP1, TBC1D7, EIF2AK4, ACADM, WWC2, CPSF2, MGA, MPP2, H2BC15, PFKFB3, NOP58, SACK1H, NCAPD3, HSF1, LMBR1, AVL9, PIEZO2, WDR43, ZNF254, LRRC8D, TEX264, TRAPPC8, HAS3, CISD2, SLC2A12, PI4K2B, E2F7, CYFIP2, CAND1, SKI, SON, SOWAHC, PHLPP1, TRIO, SDC1, RPL17-C18orf32, ATG4C, SOCS1, CNOT1, KHDC4, TTC9C, SPRY2, EDA, CPSF3, NPLOC4, ABI1, MED14, CRK, PIK3C2B, KPNA3, NCAPH, SEC23B, TCF20, RPL23A, ANGPTL2, ITPR3, STEAP1B, IGF1R, RAB3GAP1, SLC7A5, NSFL1C, PRDM10, RAB4A, TRMT1L, C22orf39, GDAP2, SEC24A, SEC24D, IQGAP2, RAD23B, ZNF574, ZNF682, ZFTRAF1, SMG1, SF3B3, GRB2, CSRNP1, EHD4, PHF21B, EMC7, FAM117A, SIPA1L3, SLC4A11, KPNA2, NUP37, UBP1, UTP20, SERPINB9, PMPCA, HUWE1, MKI67, TRAF7, CYREN, HPS5, SUV39H2, TMEM97, NELFCD, MAPK8, ZGRF1, LMNB1, ZNF106, TRAPPC11, TSPAN14, HTR7, PANK3, NAV2, RAB14, BAIAP2L1, EIF5AL1, MTF2, CEP170, MOB3B, SELENOI, BCL7A, WTAP, SARS2, LIMS1, UNC13A, GNB2, GPC6, PRRC2C, COPA, CHN2, EIF1B, POU5F1B, POLR2B, WAC, HECTD4, TRRAP, RPL4, COPG1, UBA3, ATP9B, DIMT1, CHD7, SGK1, TLN1, SS18, PIGQ, HSPA9, ARFGEF3, DTNA, PRMT2IP, NCSTN, UBAP2, RIF1, TUG1, ZNF90, RALGDS, ST6GALNAC3, FLNB, REXO1, IGLON5, DOCK1, CARS2, TMEM65, ITGA3, DSCC1, ZFP90, S1PR3, SPAST, C4A, NUP214, ELOVL5, HIF3A, KLHDC2, GYS1, SLC6A4, CACNA2D4, HAT1, ENO2, FAM168A, FANCL, TMEM184C, PSME4, CARMIL1, LRRC20, ZNF746, PPP5C, ATRX, MEST, ZMPSTE24, CYTH1, WBP1L, CITED2, NOTCH2, NDUFS1, RNF130, TRIM37, KCTD2, FGF12, WDR5, RO60, MSH6, MAP4K3, SERBP1, USP39, URI1, VAPA, CDK12, NOMO2, SMARCA1, MICU2, UBQLN1, NOB1, CREB3L2, CHLSN, EP400, GLG1, RAB11FIP3, ROR1, MATR3, IRF2BPL, EIF2D, CALM2, GABRB3, ESPL1, IMMP2L, PREP, NUCLEOLIN, CDC50A, WNK2, KTN1, TENT4A, EPG5, PKNOX1, PKP2, SF3B6, CACUL1, HERC2, DHX9, MCCC2, CORO1C, PAPSS2, PSMA2, MPND, MACF1, NUP133, CLTC, MED7, EXOSC10, MED12, USP9X, TMOD3, CDKN1C, EIF2AK1, ANKRD10, MT-ND5, ANKRD28, ARHGAP35, FLVCR1, RRAS2, TMEM63B, LAMB1, NHSL2, HS3ST4, UGDH, CASP3, SREK1IP1, SNX1, LMO4, MNT, PASK, HNRNPA1L3, PRKX, BCL9L, ZBED4, VARS2, SMCR8, FMNL2, TMEM132B, SMARCAD1, MGAT5, WDFY3, NKTR, DERA, ATP11C, LRP5, C4orf46, RPL37, KMT2D, SEC61A2, NRDC, FBXO11, OOEP, ZC3H12B, MYH10, FYN, POLD3, SLC6A6, LARP4, DAP, RABGAP1L, GAPVD1, B3GALT5, ZNF730, ZNF331, CAMTA1, FEM1A, HEATR5A, PLEKHG4B, CDHR2, PDK3, BLCAP, SUN1, PCDH18, PLXDC1, RPRD2, KPNA1, VPS13D, WASF3, WASL, ASAP1, TUBGCP4, NARS1, SMIM15, ARMCX2, EP300, VMA21, ZMYM1, PIP4K2B, MAGT1, C1QTNF6, VPS13C, MAP7, ZNF706, PLK2, LTA4H, MTPAP, GAL3ST3, CLSTN1, USP24, ZNF507, SLC39A1, MICOS10, EIF2A, SLC35B4, PLEKHH1, AP2M1, RAD21, ENY2, PAWR, TNPO1, SEC24B, PDCD4, ABCA2, IDO1, RIOK2, RBFOX2, CCDC12, NOP10, STAT3, SLC26A5, SF3A1, AJAP1, WDHD1, FASTKD4, FOXO1, PTPN11, CCNB1IP1, PDZD8, DTNB, BRCA2, IMPG1, FAM76B, ANKRD17, CWC22, MDH1, CDH1, DPP9, IRF1, EEF1A1, SENP2, SRRD, DVL1, DCTD, HIPK1, CELSR2, PCNX4, H2BC26, RAB13, PHLDA3, C1D, MAGED1, PRELID3A, FXYD5, NBR1, TMTC4, TOP2B, ERBIN, LAMC1, SIX5, GRM5, IGSF9B, DPM1, PPA1, PSMF1, EIF3M, AP1S1, TMEM167A, PEG10, POLR3A, GALNT2, MAD2L1, NADSYN1, SLC12A7, SUMO2, CIC, PDZD2, LBR, ZNF532, MLST8, PYGL, SLC4A7, ANKRD12, RAB18, KLHL12, TCF7L1, SMARCA5, GLI3, KNTC1, H2BC21, KPNA4, ATG16L1, COMMD6, IPO11, BAZ2A, ANKHD1-EIF4EBP3, GSTCD, PSMA3, SNRPC, CWF19L1, TTF2, TPRKB, CAPZB, TOR4A, ZNF598, PIGF, MRPL44, CAPN15, LTBP3, MTCL2, DIDO1, HAPSTR1, MED24, H2BC5, RNF4, ZNF813, SLC27A4, FAM168B, SOCS4, LRP8, ZNHIT3, GRID2, LSM14B, KIF2A, SNRNP40, HNRNPLL, STON2, FGD4, CPNE4, RUSF1, PHLDB1, SF3B1, DHRS12, CYTH3, LEPROTL1, CCM2, MT-ND3, INPP5F, SETD2, LRRN1, XPO7, SETDB1, IPO7, DOT1L, CDCP1, MT-ND1, CEMIP2, GAR1, GLI2, ARFGEF1, DNAJB6, G2E3, ZKSCAN8, ROCK2, FGFR1, ZNF462, CABIN1, PBX1, LGMN, SMARCA4, GNA12, FOCAD, TRIP12, NDUFAF4, CHD2, CLNS1A, ZSWIM6, KANK1, GABARAPL2, PAQR7, ANAPC2, DAPK1, RAB3B, TCF7L2, ZC3H3, OPN3, PTPN14, LRIG2, NOL7, FAM78A, PTPN13, COL18A1, ME3, VPS35, CAAP1, LPP, GNG4, HEATR1, HYCC1, NPTN, LRRTM4, VIRMA, MED6, TLCD3A, POLR2D, MRPS23, SUPT20H, NOTCH1, LYPLA1, BRSK1, ADNP2, POLR3G, FBXW2, ZNF91, HIP1, DGCR2, SMC4, PRP4K, GREB1, MPHOSPH9, SRC, WSB1, RGL2, FAM171A1, MT-CO3, FAT3, MYCN, ASPH, DMXL1, DLD, KPNA5, NSD1, MYO1C, KDM4B, WDR3, TNPO2, KSR2, RBPMS, PAXIP1, SLC39A10, APBB1, GMFB, TOP2A, RANBP6, RICTOR, ZFAND6, CHMP5, ALMS1, RERE, TSNARE1, PHF10, ARHGAP17, ADCY2, PIK3C2A, RANBP9, FAM171A2, KTI12, MAPK1, ETV5, ZNF217, ANKS1A, PSMA6, INO80, NF1, CEP170B, MAP4, RSBN1L, RIC1, USP9Y, ZFR, N4BP1, ZDHHC8, COX10, SMAD2, YY1, H2AC8, IRS1, PPP1R8, USP34, MTMR6, RABGGTB, TSR1, LBH, EPS15, EIF4A2, AP2A1, HCFC1, ASB13, RC3H2, SMARCB1, MMD, EPS8L2, CACHD1, SGO2, TPP2, PCCA, FN1, RCHY1, COPS3, OSBPL1A, WDR4, ATCAY, AP1S2, MECP2, CHD6, ECPAS, THOC7, RAF1, INTS4, CHD1L, LPAR2, SNX9, KIZ, TMEM243, PISD, RTF1, PTPRS, PSMA4, L2HGDH, POM121, SLC12A4, MRPL13, MT-ND2, CDCA7L, GALNT12, SPRY4, KLHDC4, WDR44, PURB, TFG, TM9SF4, DDIT4, NELFB, PTPRG, UVRAG, MT-ND4L, ANK1, PTDSS1, ZMYM4, RCBTB1, CLUH, ZBTB3, B4GALT5, PKD2, YEATS2, ASPNAT, SHQ1, TBC1D13, ABCD3, TNRC6B, ZNF292, PLEKHB1, UPF1, DIP2B, NUP42, PPP2R5E, CCT7, HMGA2, SEMA5A, ZNF432, PALM2AKAP2, GRHL2, BRWD3, MAP1B, ZNF618, PID1, MBD1, FRYL, CAB39, PTBP3, KDM3A, CYB5B, CCDC6, PDE5A, STK17B, ELAVL1, NCOR1, CXCL12, LLGL1, PABPN1, PRKACA, NCOR2, VPS13B, COXFA4, ATP8B2, FAM3C, BORCS5, XPO1, PTPN1, GTF2IRD1, LRRC8B, SLC19A1, METTL9, HELZ, LRPPRC, C2CD5, CDCA2, MBTPS1, PLCXD2, PALD1, RRM2, JAK2, PTEN, PDCD10, PRKD2, PREPL, MAP2K5, EIF1AX, SEMA4C, SPINDOC, VPS35L, RBM14-RBM4, DCUN1D4, SLC38A1, COP1, EIF1, RBIS, SARAF, NEK2, TTN, ABL1, GLS, TSTD2, CUX1, PLCD3, DDX18, BIRC6, AAR2, CENPP, ARHGAP5, WNK3, INPP5E, ANKRD40, SACS, CCNG1, NDC1, YIPF5, TNRC6C, SH3BP5L, MRPS9, CHKA, MRPL47, JARID2, IL21R, AGK, RGMB, DCHS1, CDK16, PTAR1, OXSR1, RSF1, DYNC1LI2, ARL5A, MDFI, ZDHHC2, NAV1, TSEN15, PPP4R1, TNKS, SFT2D1, UBR1, XYLT1, PSPC1, MT-ATP8, PKD1, FGFBP3, CNIH4, MTSS1, PRPF8, MLLT1, ARHGEF7, DCAF13, HNRNPH3, UBR5, CTNNAL1, LUC7L3, LARGE1, DTYMK, OGDH, SEC16A, RELT, PHF3, SPTLC2, TBC1D10B, AP3S2, SCPEP1, MT-ATP6, SIPA1, BFSP2, HSP90AA1, SMARCC1, CNOT6L, GSK3B, ZNF791, HNRNPUL2, MTHFD1L, CUTC, KDM5C, SEC13, MARCHF6, SECISBP2L, PRKDC, KIF20A, MTOR, DTX4, SLC35F5, SLC25A26, TAF7, CREBBP, NSD3, NUP205, MT-ND4, TRIP10, IDH2, THOC2, JADE3, HNRNPA0, U2SURP, GRM4, PUS7, BEX4, AP1G1, FBH1, ARHGEF19, PPP1R12C, EWSR1, LUC7L2, YBX3, STAT5B, KBTBD2, CLPX, EIF5, SCFD2, ERCC1, HAUS6, YTHDF1, CGRRF1, TMEM165, MMP14, RTL10, LTN1, WWC3, PHF5A, CD9, KDM5B, WDTC1, NFE2L2, RYBP, N4BP2, TRAM2, ZNF770, BMPR1A, KLHL36, PFDN4, EXT2, EIF5A, RRM1, ZNF536, VANGL2, H4C2, PHF21A, UBR4, FAT1, ADNP, MAST2, CLEC2D, ANKFY1, KIAA1671, KMT2B, ROBO2, ABHD10, COPG2, PGM2L1, MYCBP2, UHRF2, DSG2, SPPL3, ZNF506, EFNB2, NHSL3, MAGED2, PCYOX1, CLASP1, HS6ST1, PRMT3, TMEM184B, IRS2, PKN2, RNF139, ZC3H7B, MINPP1, ZMYM3, FAM20C, HECTD1, PCNT, DIP2C, ADAM9, CSNK1A1, ORC4, ATF7IP, NBN, UQCC5, NIPBL, PUM2, AP3M1, PCM1, OBSL1, ZER1, STK39, RBFA, TMEM214, PHIP, BUB1B, KIF1B, GLDC, PGAP2, RHEB, THSD4, MARCHF7, CMTR2, ADA2, DIAPH1, GJC1, SEPTIN10, ANO8, DMTF1, BTF3L4, RANBP17, KDM3B, ARL15, ZZZ3, SKIL, RPL21, ERCC3, MIPEP, WNK1, ACO2, MSMO1, GPRC5B, TP53I11, GPC4, DCTN2, EEIG2, MSI2, TRPC1, PLRG1, NOTCH3, DPH6, ZFHX2, NOL11, CUL2, KCTD6, ATF6B, H2BC11, LRBA, NBAS, ARPC2, H4C5, NFE2L3, PEX1, RNF213, TBCA, ENTPD4, RPSA, MZF1, ZNF215, GTSE1, ACAD11, GALNT17, DST, PRKCI, DDX24, ARHGAP23, NUFIP2, PEPD, SIKE1, CCDC91, TRPC4AP, TENM3, HYAL2, WDR70, PPA2, MARK1, HDAC4, PAMR1, UBXN7, POGK, BORA, RPAP1, FAM124A, KDM1A, FAM53C, CMIP, PPP4R2, VWA5A, ZNF423, MIOS, MBD5, ZNF592, VCAN, PRR14L, TBC1D1, ANKRD13A, INTS5, ANKEF1, TTC7A, CDC42, MEGF6, ARID1B, PPL, UBE3D, SF3B4, MORF4L1, GABPA, RPP30, LMTK2, DCAKD, MTX2, SLC37A3, PCNX1, CTC1, SHANK2, NBEAL2, FSCN1, PTPRJ, TCERG1, CHAMP1, PRKAR1A, OGT, ZNRF1, CCDC120, SFXN1, C18orf54, SH3BP2, ARFGEF2, BICD1, TSC22D2, ZKSCAN2, MIDEAS, THADA, WARS1, APOBEC3C, NRIP1, ZNF195, KIF11, PIKFYVE, FBXO22, SMC2, SRP68, PRRT2, RAD51, SDCBP, KIAA0825, ASH2L, IPO9, ACTR10, PLEKHA5, STC2, TMEM200C, TSLIG3B, ARFGAP1, SRSF11, TEX10, SIN3A, QSOX1, DICER1, ADGRL2, PCNX2, GAPDH, FEM1B, SETD3, PMS2, SH3PXD2B, KDM4A, GBA2, ZFAND3, PLPP3, HDAC3, C6orf132, TRIM24, LOXL3, SHISAL1, NKAIN4, MYH9, IQSEC1, BLTP2, MBTD1, GFPT1, NUP153, YY1AP1, B3GAT1, ARHGEF11, SLC25A22, ADD1, SYCP2L, SERPINE1, INTS3, ARIH1, ELP1, CHFR, DNM1L, RAB31, SIDT2, ZNF275, TAF12, LIN28B, MMP16, GAA
Column: 41467_2025_63700_MOESM3_ESM.xlsx-Supplementary_Data_2-Unnamed_1

Paper: PMC12480842 (part 1 of 2)
